Paper: PMC2267712
Gene lists read by software from the paper's tables and supplementary files (Rummagene). Names were converted to human gene symbols, whatever the organism studied; row order is not kept.

Column: 1471-2164-9-9-S1.xls-Table_S1-Unnamed_1; 1471-2164-9-9-S2.xls-Table_S2-Unnamed_1; 1471-2164-9-9-S3.xls-Table_S3-Unnamed_1
Caption: were selected based on their known functions and/or cancer-associated expression patterns from published literature [**1**]  Additional file 1The 1,135 genes and probes used for expression profiling assay. The 1,135 genes included in the study and their names, chromosomal locations, probes, and their characteristics used for the high-throughput gene expression profiling of these genes  Click here for file
Genes (1122): PRDM1, APAF1, STAR, CHN1, SLC29A3, OXSR1, ARAF, LIG1, MXI1, PTPRR, GNA12, IL18, MAT1A, TGFB3, ASPH, PARP1, TRPA1, BAMBI, RAB29, SFTPB, FLT3, SKIL, BAG4, ALDH4A1, CYP2E1, RET, MADCAM1, RREB1, YES1, ABCG2, RBP1, STAG1, BCL9, PRDX6, IGFBP1, ITGA2B, DCC, UNG, MARK3, GGH, PADI4, MRAS, MTAP, CITED1, ARHGEF12, ZNF45, CCNE2, ADAMTS6, DDX1, RASSF7, APOBEC1, TNFSF14, TRPM1, BCL7A, FOS, TNFRSF1B, PIGF, ATM, PRTN3, SDCBP, MMP10, HLA-DQA1, S100A5, BPHL, TNFRSF14, ULBP2, MMP14, BICRA, PITRM1, RAD1, MANF, CD27, ENPP1, SLC12A2, ACOX1, RNASEH2A, CXCL10, VIPR1, MAD2L2, APP, CUL2, GRB2, MLH1, POLR2B, TFAP2C, EZR, RAD54B, MAZ, GNRHR, CNN3, SLC19A1, SDC4, ACO1, FCGR2A, RAB30, MBD2, TAGLN, CDKN2A, FLT1, TNFSF8, UBL3, PLAG1, CYP7B1, TF, CCNA2, ERBB4, MMD, CXCL8, BMP7, METAP2, IGFBP5, ALAS2, HSD17B3, FASN, MS4A12, GSTM5, C2, AKAP13, NDC80, PDCD6, ETV1, CDK16, SLC20A1, CTBP1, AMFR, HAS1, SKI, NF2, FOSL1, CXCL6, MLF1, SH3BP2, SERPINC1, FOSB, CCL8, NR2F1, ERCC4, PTPRF, ERCC3, CASP1, AAMP, ULBP3, RAB36, NR1D1, VTN, ECI2, COMT, NBR1, PAK1, IL12A, NMI, CDKN1C, MAP4K2, HCK, ABCC4, PPP1R15A, TM4SF5, PTPA, DNAJA3, CD40LG, DLG3, RIMS3, TLE2, BCL6, MAPKAPK3, COL4A6, GRB7, LAPTM5, RAB35, AKT2, GABRP, ABCB10, ADAMTS8, CBLB, SLC14A2, CDC42SE1, TLE1, TSPAN1, PDGFA, TNFSF13B, SLC22A3, ORC6, HPSE, PES1, LHX1, C1QB, ATF1, ST6GALNAC6, PSD, CD8B, VIM, MRE11, THPO, CYP27A1, XPC, KLF6, EGR1, MCM2, BRIP1, PCNA, VAV2, NOL4, EPHB2, EPHB4, ADAMTS5, EIF4G1, TYRP1, RAPGEF1, BCL2L2, BMI1, REG3A, EREG, ZNF217, CA9, TFEC, TNFRSF8, STAT1, COPZ1, TEK, RIPK3, ELF5, BUB1B, HPS1, CLC, THY1, ADAMTS7, LGALS1, TPM2, RHBDL1, CHMP2A, MGAM, SERPINI2, HSPB1, ALOX12, CDK9, TGFBR2, SLC7A5, POMC, SEPTIN5, UBA7, TAP1, SERPINE1, NCOA3, EIPR1, NR3C1, BRF1, NFKBIL1, GSTO1, TSG101, GAS7, HHEX, HTT, SEMA3F, TCF4, TSPAN16, ANXA7, MELTF, CXCL1, BCAR3, KIR3DS1, GOLGA2, INS, BRCA2, NCOA6, C9, AKT3, KISS1, GTF2F2, KLK13, ANGPT2, SLC2A1, TGFB1, CD33, HNF1B, CTSD, ELK1, TP53, LIMK2, SELENBP1, YWHAE, BCAN, PAGE1, RAD18, SPO11, STAT5B, FOXK2, CD70, MPO, CCNE1, USH2A, RRAS2, MITF, GSN, PRKCH, GATA3, CRIP2, HDAC2, CTSH, CDK4, CEACAM5, ESM1, GZMM, ADSL, ABCC3, PDGFRA, DACH1, DPYD, SPINK1, RPL28, DLC1, PCM1, SPINT2, HMBS, CDK8, BBC3, KIF20A, DYRK1A, KIF22, NOTCH2, B2M, RFC1, FADD, EIF2B5, CYP11A1, INA, TFRC, GSTM3, CD9, RHOF, OSM, CDK10, SLC26A4, QPCT, TNFSF9, CFD, NR2C2, HRG, CYP24A1, TNFAIP2, SSX1, MAF, PPARD, SSTR1, CD34, MTHFR, PDZK1IP1, HDAC1, FGFR3, CDH5, EBF4, IL4, BAP1, LAMB1, LGALS3BP, COL1A1, MAP2K7, SCN9A, MLF2, KLK3, HR, XRCC1, LYL1, ITPA, NEK4, CD99, VPS54, CD47, TYRO3, UCHL1, HSPA5, KLK5, CADM1, ATP6V1B1, CASP10, ING4, HOXC6, TNFSF10, MAP3K7CL, ANKRD11, FLI1, PLCL1, SERF1A, ERCC6, IL13, BAD, PRKAR1A, TSPAN31, SIRT4, TLE3, SHROOM2, TPD52L2, ESR2, GCC2, PSG7, GPA33, UMPS, FGF8, PBX3, FZD4, TAX1BP1, ID2, ELAC2, TNFSF15, EXT1, MMP11, CBLC, ATP7B, RAB28, CD1D, TEAD4, CYB561, CDC23, IRF1, ETHE1, PAPPA, NOS3, FASLG, EVPL, PMP22, STAT3, SMAD4, RALB, MSH2, PRKDC, CEACAM7, IL1B, PLA2G10, CD40, FAIM2, FUBP1, CD44, PTTG1IP, VPS72, TSPAN4, ABCC1, LTF, CXCL9, IFNGR1, DSG2, AXIN2, AMD1, MYO1A, GRPR, PSORS1C2, PIAS1, FGFR4, BCAS2, NR0B1, IGFBP2, NFKB1, RAC2, FMR1, VDR, NECTIN2, CTSZ, PSTPIP2, KDSR, NLRP2, RB1, TFF1, PLAT, VAT1, MYB, MST1R, MST1, RPL35A, CPNE7, RELA, NOTCH3, CALCR, FYN, RSPH14, NFRKB, SPINT1, POU2AF1, MAP3K8, CD81, TACC2, LEF1, IL9, CDH7, STARD3, MED1, SMAD3, VAMP5, CLDN1, BCL2, USP32, DSG3, DPF2, MAGED1, G6PD, TNFRSF1A, PDCD5, CDH11, PTTG1, CYP2C19, TSPAN8, TGFA, CRISP3, CTAG2, BRS3, CP, KMT2A, VPS13B, RBL2, LIFR, FGF3, SERPING1, DDX18, PRKCZ, PAX7, KLHL4, KDM5B, IGF2R, SAFB, RABGGTB, MMP8, SNCG, GPD1, RPS19, GNAS, L1CAM, IL2, ITPKA, DES, MPZ, MMP3, CDC25C, CYP19A1, VARS1, CYP3A4, PITPNA, SNCB, TFF2, FANCC, PPIE, ACAD9, NCF2, SLC30A9, LBX1, AHR, COL4A2, ACHE, RAD50, IL21R, TEP1, DNMT3A, OGG1, STUB1, SHH, ITGB3, KRT86, NEU2, PLS1, XPR1, SMAD2, PIGB, SMARCA4, CCN5, CEACAM1, PTPRU, IGFBP6, UBQLN1, SPG7, CA2, F3, SCD, BRD2, APRT, CTSF, HLA-DRA, FOXH1, SEPTIN9, TP73, CDC25B, ORC5, PPIA, GNG11, CDH2, SCARA3, LIF, PSEN1, PATZ1, DNMT1, TNFRSF10A, GMPS, FAS, DKC1, PRC1, RAB26, FAM107A, EGFL6, UBXN8, RCAN2, ACAN, NTRK1, PPM1J, AKT1, KLF5, CWC27, S100A1, SYK, RAB2A, DLEC1, RBM26, ST14, SLC33A1, IRF8, LIMD1, NOTCH4, HUNK, IGFBP7, TRAF4, ST7, NR4A3, MLLT10, CCND1, HTATIP2, TIMP3, TYROBP, CDK2AP1, XRCC3, WNK2, DTL, SULT4A1, DCK, TFR2, MEN1, ITPR2, CLNS1A, SVIL, THRB, CDH13, IL22, FOXN2, DEFA3, BRCA1, GRB14, B4GALT7, TERF2, CD5, AQP1, MS4A7, CRNN, XPA, ABCB4, GNAZ, ACTR3, SCARB2, NTRK2, MYBL2, CFLAR, RAB23, PIM1, RAB18, MS4A1, BMPR1B, FGF1, MMP2, DNM1, APOA1, KLK12, PPP2R5B, FANCA, PTPN13, F2RL3, RPN2, SCUBE2, RPS6KB1, CDK7, NEK2, CTSV, KLK8, RCC1, CD6, DSE, GZMK, SPP1, RCVRN, NCK1, SMARCB1, PIK3CA, ABL1, IL3, GPATCH2L, PRDX2, ST3GAL5, FOLR1, STK11, TNFRSF9, CTTN, YY1, CSF1, THBS2, CBS, GATM, NCKAP1L, TGM4, TRIM33, TUSC2, MALT1, TAL1, PLAU, SRC, CTSL, KRT18, SART3, MLLT3, GML, UTP6, BLM, ZC4H2, MCL1, NF1, MATK, TNFRSF10B, CDK6, AFF3, KLK7, PTCH1, DVL3, CDC42BPB, NIPSNAP2, TOP2B, BECN1, UGCG, SLC3A2, DUSP6, G6PC1, MCAM, KIT, GRN, SCGB1D2, RMC1, PRKCE, USP25, BRD1, AFDN, GRAP2, PTPRJ, RBM39, LZTS1, PALM2AKAP2, HIP1, CRABP1, CFAP45, CD151, MAPK1, EPHA3, PRSS1, DOK1, TIE1, SERPINB6, PDE4A, ANPEP, PLAAT1, MAP3K7, CD22, SSRP1, USP6NL, IL6ST, RALA, SLC26A2, SLC67A1, EPHX1, CSRP2, CXCL12, CDH1, MCM6, USP7, CDK3, ATP8B1, EEF1G, APEH, SIGLEC5, WNT1, VHL, CTNND1, TIMP1, STC2, SERPINA5, SIRT1, ITGB4, CEBPE, CCDC6, BIN2, RAB3B, SLC37A4, AXL, ASIP, CD59, CHFR, PLK1, AIM2, THBS4, TIMP2, DRC4, RAB6B, BAG1, EXT2, PML, TPR, JAG2, FOXM1, ERCC8, CREB1, CXCL13, JTB, SIX1, WNT10B, AGA, PPP2R1B, STK32B, GNA13, AZGP1, SLC20A2, CD74, NCR1, FZD6, EXOG, ZNF202, DNAJC3, TNFRSF6B, PMS2, SLC1A5, RAP1GDS1, GFI1B, NR2F6, SFTPC, NME3, LRP1B, VEGFA, MYBL1, CCNA1, GPR143, XRCC6, GLA, TSPAN7, NEFM, C9orf78, CUX1, MTOR, PLP1, OGN, MAP2K3, PDS5B, IMPG1, GRIN2D, EPCAM, PDPK1, MGAT4B, SLC2A3, ANXA1, APEX1, APC, COL1A2, THBS1, GADD45A, VEGFB, TFE3, JUP, MAN2A1, AGT, SSTR2, ADGRB1, FGL1, SLC13A4, PPP1CA, RAB32, FLRT1, LYZ, CSF3R, ITGA6, PTGIS, OVOL1, RAB27A, PTCH2, PTH, SLC6A20, IL5, CDH17, EIF4B, RRAS, DSC3, STS, CYP4A11, CKS2, CDKN1A, TCF7L2, DAPP1, SEL1L, REG1A, ACADS, DNTT, CREBBP, CST7, RAB1A, CNTRL, RAB4A, CYB561D2, GTPBP1, TIMP4, TFG, RECK, PPY, SACS, ETS1, IAPP, SART1, HDAC5, TERF1, MARCKSL1, SLC35E3, ERBB3, NUDT6, ETV7, RGS4, NINJ1, STEAP1, CHD4, CCN1, GSDME, MUTYH, CBFA2T2, GAPDH, RTN1, AURKB, TP63, CBL, SPRY2, OCIAD1, IKZF1, ERG28, CTDP1, DDB2, BRAF, C5, PSMD7, NMU, MLANA, EIF4E, C3, GPT, SLC7A1, CYP1A2, JUN, CASP8, POLH, WNT2B, ZNF670, RLF, CCL7, IL11, MKI67, APOE, HDAC3, CD3G, SPARC, TNNI2, VILL, ACY1, CLIP1, NGF, RAB11A, POLK, MYBBP1A, UGT2A1, MYL9, PGF, DAPK1, AK1, DCT, KRIT1, S100A2, MYH2, TNFAIP6, SYT1, NDRG2, MYO5A, NEO1, PTGS2, ADAM17, MUC13, PLCD1, PLEK, CDC25A, BCAS1, POLB, PRDX3, LY6E, LHCGR, HIF1A, IL13RA2, HYAL2, GNB2, TM4SF1, CTNNB1, TEAD2, TBX2, FAH, PTPRA, CKB, PRMT1, CD82, NR2E1, SLC4A7, F9, CTDSPL2, ABCB8, CDK2AP2, FARSA, PDE1B, FES, SP100, COL3A1, TIAM1, CDK5, VPREB1, EP300, MAPK9, ROS1, LCP1, PLAAT4, FGR, IRAG2, MPL, BACE2, NFKB2, CDH6, CCND2, P2RX1, SCGB2A1, PRLR, AGPS, SF1, USP4, MAGED2, PRMT2, MSLN, CMC2, ZBTB16, CLCA4, COL7A1, RXRA, FHIT, RPS8, SMAD5, ALDH9A1, TSC2, MCF2, ACTR1A, HSD17B2, TFF3, TNF, ACVR1B, PIGQ, NUDT1, MGAT5, ACTB, NR6A1, EZH2, BTK, GSTA4, USP11, SELENOP, PDGFB, GPRC5A, DAB2, MCPH1, CA1, PRDM10, RECQL, SEMA3B, FCER1A, CCN4, ICAM2, STX6, DPP4, SERPINB13, IL6, IL6R, WAS, NME4, NGFR, EGFR, TFAP2B, SCGB2A2, RAB3A, OXCT1, RAB3D, GLI3, ABL2, CHMP1A, IQGAP1, MEIS1, ERCC1, RELB, HSD17B4, FCGR1A, HGF, SPI1, MUC2, LYN, NUMA1, SARDH, SLC26A3, CACNB2, PGR, VEGFD, CIITA, PIM2, PTPN1, CYBB, NME1, MGAT4A, CLU, FAP, PAGE4, FOLH1, MBOAT7, CD19

Column: 1471-2164-9-9.nxml--Gene_Symbol
Caption: to be expressed with more than 10-fold difference (Table 2). Of the 69 genes, **3**  Comparison between the results from microarray and gel assay*Gene SymbolBAI1SSTR2MCL1TPM2ACOX1MGAT4BUBQLN1RAB3BDNMT1BUB1BPRDM10NOTCH3YY1TPRPTTG1IPPPP2R4YES1ZNF670RAP1GDS1CKS2HDAC3GAPDHPTTG1HSPA5ACTBASPHS100A2TFGEGFRRELAVIMRTN1CRABP1BMP7TIMP3AGACXCL12B2MTYRP1PDGFBGATA3SEPP1TBX2HDAC5ETS1SPARCDSC3CD40FLT1INACASP1CDH2GNG11MYL9CITED1DAB2CTSZGNRHRSTK32BIL13CDH5IL3LYL1CA1TYROBPIL13RA2IRF8MMP11
Genes (68): GNG11, TBX2, CXCL8, CBLC, FLT1, CTSZ, B2M, AKT3, ANPEP, ETS1, SELENOP, ADGRB1, PAPPA, TP63, CASP1, IGFBP5, MAT1A, KLHL4, CXCL1, SYK, CXCL12, TIMP3, NTRK2, IGFBP2, OVOL1, CCND2, MYL9, AGA, SLC67A1, COL1A1, SLC7A5, NGF, STEAP1, AXL, CADM1, ANXA1, ICAM2, TYRP1, RB1, VILL, PDGFB, LHX1, TNNI2, AGPS, PDCD5, CD74, RCAN2, ELF5, IL1B, ERBB4, CD40, PRLR, GAS7, CRABP1, DPYD, ZC4H2, CPNE7, SPARC, CDH2, CDC25A, BCL2, TNFRSF9, COL3A1, CNN3, GATA3, INA, DSC3, BMP7

Column: 1471-2164-9-9.nxml--Unnamed_1
Genes (68): CASP1, STK32B, SSTR2, GAPDH, CKS2, RTN1, TFG, IL3, MYL9, CD40, YY1, RAP1GDS1, GATA3, HDAC3, INA, DSC3, CDH5, GNG11, TBX2, TYROBP, ACTB, TYRP1, UBQLN1, SPARC, TPR, GNRHR, CXCL12, CTSZ, VIM, MCL1, LYL1, CDH2, PDGFB, PTTG1, RELA, BUB1B, HSPA5, YES1, CITED1, FLT1, MMP11, B2M, MGAT4B, ASPH, CRABP1, ACOX1, HDAC5, ETS1, EGFR, RAB3B, IRF8, TPM2, IL13RA2, NOTCH3, AGA, ADGRB1, PRDM10, IL13, DAB2, CA1, SELENOP, DNMT1, TIMP3, PTPA, BMP7, PTTG1IP, ZNF670, S100A2
